Paper: PMC4945013 (part 5 of 5)
Source: Rummagene, which extracts columns of genes from supplementary tables. Genes are given as human symbols even where the study used another organism, and not in the table's order.

Column: pone.0157937.s007.xlsx-Supp_tableA_csv-Unnamed_30
Genes (170): DBH, CD14, FMR1, AKAP6, MAF, PABPC5, TRPS1, VDAC1, FGF10, IL1RN, ALOX5, IL1A, PARP1, IL1B, NT5C1B, ROBO3, TRAPPC9, GTF2H1, DLGAP3, OLIG2, OCA2, CAMK4, CXCL8, APBA3, SUCLG2, CACNB2, BCL2L14, PCDH11X, SKOR1, TLR4, MS4A3, CADM1, XRCC1, SLC28A2, VEGFA, IGFBP3, SREBF2, PCLO, ASB13, HCRTR2, DRD3, PSEN2, PNPLA3, IK, IL10, COL8A1, HLA-DRB1, SLC28A1, ACP1, MOG, SREBF1, AUTS2, APP, OPN4, GSTP1, HTR3A, ADIPOQ, EHD3, UCP3, GDNF, OLFM1, NR4A1, HLA-DRB4, NTN4, TRPC3, OLIG1, ALOX15B, ADRA2A, NTS, CHST2, TLR5, KNTC1, RUNX3, DOC2A, THRB, SLITRK1, GALR3, DRD4, FTO, CASP8, PSEN1, OR8S1, SLC1A3, S100A2, SYN3, NRXN1, TEAD1, CNR1, TNFRSF10A, SCARB1, ACOX3, IL12B, NR1I3, COMT, AKAP1, HDC, CCNG2, HTR1B, LHX6, PTTG1, SCGB1A1, TRAF6, SLC6A3, TDO2, ISL1, NRXN3, BTBD9, MEIS1, TYMS, HTR1A, DRD1, MAP2K5, CDH2, LHX8, HTR2C, STK17A, MRPL3, HTR2B, IMMP2L, HLA-DQA2, UCP2, APBB2, HP, ITGA1, TFPI2, TNF, FGFBP1, KCNK9, SLC6A4, GAB1, TNFRSF1A, IL10RA, SLC6A2, DISC1, MAOA, DRD2, BHLHE41, HTR2A, KCNJ5, IFNG, HSD17B3, TNFSF4, PSD4, TDP1, BDNF, GGT1, TGFBR1, CCND2, HLA-DRB3, UQCRC2, DAOA, SLITRK5, CCN4, COL27A1, TPH1, MAPT, ACVR1, SGCE, MAD1L1, CRADD, HTR3B, TNFSF14, SLC29A2, BHLHE40, CCRL2, CCK, UBE3A, ROBO4, FFAR4, HCN1

Column: pone.0157937.s007.xlsx-Supp_tableA_csv-Unnamed_31
Genes (66): NFATC2, HTR2C, RASA1, IFNG, NFKB2, FBXO45, MPO, AKT1, OPRM1, PSMC4, POLE, MIF, MYH10, ASIC2, MEFV, TSC1, NF1, MTNR1A, IL13, MC4R, MTNR1B, LPL, TFE3, PTEN, PLEK, ROCK2, NT5E, AMACR, OXA1L, PRKAA2, MAPT, OR10K1, HDAC6, MX2, NMI, INS, MSX2, NFKB1, PMP22, NPY, LMOD1, CIITA, IL10, OGG1, RHEB, MTHFR, PKD1, CXCL8, CCL2, MC3R, MVK, LDHA, NTS, ORC5, PIK3CA, ASCL1, RPS6KB1, SDHB, MYCBP2, TSC2, ARNT, MCL1, MDM4, MSX1, TBXT, NDN

Column: pone.0157937.s004.xlsx-Supp_Table_F_csv-Unnamed_3
Caption: We mapped the symbol IDs to KEGG Orthologs (KOs) using the KEGG API (http://www.kegg.jp/kegg/rest/) (**S2 Table**)  Correspondence between KEGG Orthologs, hsa (KEGG) and Symbol ID.(XLSX)  Click here for additional data file
Genes (1020): TPO, EIF4E, MACROH2A1, PIK3CG, FAN1, FAM120C, PRUNE2, NPY1R, NLGN4X, USP9X, SYT17, DAGLA, NPY, CXCL8, DLG4, ENO2, MAGED1, SCN1A, TPH2, CRKL, SLC6A4, LHB, TMLHE, KCNQ2, LZTS2, CUL3, UBE2A, DCUN1D1, MRTFB, ADH6, F13A1, WNK3, FIGNL1, EHMT1, CAMK2B, ADORA2A, NPY2R, TTI2, FABP3, COMT, KIR2DS1, HYDIN, SLC16A7, KLC2, ZBBX, CHRNA7, ADARB1, PCDHA3, CNTN4, GLRX3, IL1R2, TGFB1, MYH4, PATJ, TRIM32, ERG, SLC35A3, KIAA1586, TM4SF20, DRD2, MBD4, HSD11B1, HOXD11, DLX1, PPT2, VIP, ITGB3, GIGYF1, LRPPRC, PON1, MED13L, KCNMA1, TRPV1, ASPA, HOXD13, HTR1A, BDNF, ZNF517, RAB19, TLK2, LRRC1, MAPK8IP2, HLA-DRB1, OPRM1, PANX2, ALDH1A3, KIF5C, CREBBP, VWA8, ADH1B, YWHAZ, GALNT14, PER2, TSN, KIAA0319L, PTGS2, NIPBL, NFIA, MAPT, RNPS1, MBD3, MTRR, MYO1D, SRY, DLGAP3, ATP6V0C, RHOXF1, IL1RAPL2, PCDHA6, LRRC7, NLRP3, UPF3B, CYP1A1, C12orf57, NEDD4, ABCA7, DIP2A, FAM43A, MC4R, CTTNBP2, TCF20, PITX1, FMR1, LSG1, KDM6B, IPO8, ADH7, STXBP5, CTNNB1, PCDHA2, SLC25A27, SLC22A15, PRSS38, RBM8A, FASTK, SLC29A4, ST8SIA2, LHFPL3, GRM7, MSN, SYN3, ASTN1, SGSH, DGCR2, SCN2A, SRC, ROBO3, ARID1B, GNAS, CACNA1H, CDH10, SNAP25, CCL2, PRICKLE2, JAKMIP1, HTR2C, RELN, CLTCL1, CX3CR1, ARHGAP11B, NDN, MT1A, TBR1, KMT2C, ALDH5A1, CALCRL, FGA, DOCK3, FMN1, SORCS3, CHRM3, DRD1, DLGAP2, HTR7, GPX1, PARD3B, SLC39A11, MAP2K2, CNR1, TUBGCP5, LRP8, CD38, LIN7B, TRAPPC9, DCTN5, SERPINE1, RYR3, SLC1A1, ATRX, FEZF1, PCDH9, LAMA1, EPC2, PCBD1, MECP2, BRCA2, ADRA2A, GRIN1, PER1, OXTR, GCHFR, ADK, GAD1, UBE3A, SHANK1, TBL1XR1, TPH1, DAPK1, ZNF713, IQSEC2, HFE, MTHFR, ARHGAP15, DSCAM, CELF4, PTGER3, GPR139, OPHN1, TAC1, CHD7, DGCR6, CASP9, PCDHA7, GRPR, NLGN2, NF1, WNT2, HCRTR1, HGF, CIMAP1D, SRD5A2, USP9Y, CHD8, REEP3, GRIP1, PDE4A, NCKAP5, AP1S2, KCNK9, CHRNB3, CDH9, PNOC, GPR37, DBH, RBMS3, THBS1, DYDC1, MAP3K14, PAX5, RIMS3, DNM1L, TRPC6, TNRC6B, CSNK1E, SLITRK5, CD44, TCF4, PCDH10, HTR6, PRKN, NPTX2, ITGB7, POMC, TBX1, CYFIP1, ALOX5AP, UBE3B, PRLR, MTNR1A, FABP5, NRXN3, KMT5B, PITX3, GABRA6, EMD, MTR, AMPD1, NOS2, CTSG, ASXL3, SAE1, TBC1D7, MYO1A, ARC, RXRA, MTX2, DHCR7, FOXP2, PAX6, CNTNAP2, DRG1, SUCLG2, PPIG, TRPM1, SND1, HNRNPH2, FSHB, IGF2, HTR2B, SLC6A8, CACNA1G, BCKDK, SULT2A1, HSD17B10, CELF6, VGF, CDKN1B, DAB1, GRM8, PTPRB, NIPA2, ADRA1B, GPC6, NCKAP5L, RXRB, PTS, POGZ, KIR3DS1, TSPOAP1, SUMO1, RAI1, DAPP1, P2RX4, CALM1, TTN, IL10, CCK, TH, AFF4, GABRA2, ANK3, WFS1, HTR1E, FER, DYRK1A, DST, SYN1, LASP1, ING3, ARNT2, MCPH1, UPF2, WAC, AVPR1B, EGF, MSR1, NRAS, BTAF1, TDO2, GOLM2, EN2, NTF3, SLC7A5, PLD5, MAP2K1, IL6, POR, XIRP2, MYO9B, PSD3, NAA15, SPR, UPP2, HMGN1, PRKCB, FBXO33, KIR2DS5, FHIT, SLC16A3, NPY5R, ASH1L, GRID2, XPO1, LRFN5, EML1, GRID1, TRIP12, ZMYND11, FLT1, SLC25A24, NTRK1, HTR1B, PCDHA5, ST6GALNAC4, OPRD1, GABRA4, AGBL4, RAF1, GFAP, STK39, ROBO2, IGF1, GATM, LEP, ABAT, CAMSAP2, SRD5A1, ADRB2, DEAF1, RPS6KA3, MARK1, DMPK, DISC1, DNAAF4, ZNF827, PIK3R1, ABCB1, GABRA3, NBEA, KCTD13, CYP7A1, HOXB1, CGA, KPTN, FOLH1, PTCHD1, FOXG1, ATP10A, PDZD4, GRIN2A, ZNF18, ZNF8, EIF1AY, MIB1, CCL5, PRODH, ZBTB20, RARG, SCN7A, AVP, CAMTA1, RAC1, DAOA, RBFOX1, TAS2R1, SLC4A10, AHI1, RAB39B, TAF1L, APP, PTEN, CUX2, DLX6, OPRK1, NOS1AP, DEPDC5, ARHGAP24, PCDHA13, GRIA3, MTNR1B, PPFIA1, APC, SHMT1, ADCY1, SYN2, SPON1, MAZ, ATG7, CIB2, NDUFB6, PPP4C, SEZ6L2, NXPH1, ANXA1, LRP2, BBS4, LHCGR, COBL, FBXO15, PSMB5, NR3C2, CHMP2B, HTR3B, ADORA3, GSN, CNTNAP3, LRRN1, MBP, DDC, BRAF, THRA, HCRT, ATP2B2, NIPA1, SCN8A, DCLK2, GHRL, CDH11, SFT2D1, SBF1, GLRA2, MAOB, GABRB3, ZNF804A, MAOA, DRD4, NDEL1, AGRP, ATRNL1, TSC2, HUWE1, SATB2, ASS1, ESR2, RXRG, SORCS1, MDGA2, IMMP2L, PCDH15, KCNQ5, HTR2A, SETD5, CACNA1B, RPL10, COQ5, STK38, KCNT1, DYDC2, ABCA13, SMG6, PINX1, KDM5B, TBXT, HES1, C4B, CDKL4, RETN, HLA-A, MBD6, NSMCE3, DDX53, GALNT13, EP300, PHF2, TGM3, GABRD, APH1A, BHMT, JMJD1C, INPP1, VIPR1, HCN1, CECR2, CC2D1A, GABRB1, PTPRZ1, CARTPT, ARHGEF7, NSD1, TRIM33, CYP17A1, CCDC148, CACNA1I, KCNN3, SETBP1, KIT, APBA2, CACNA1F, CNTN5, ITPR1, NGFR, NLGN1, IL2, SYNGAP1, CYP11A1, PCDHA10, FRK, SPAST, GATA2, YEATS2, NRXN1, NFIL3, TET1, HRAS, TSC1, GCNT2, GSTP1, GABRA5, CHRM5, TOP1, DOC2A, HERC2, TNF, UBE2H, IL1RAPL1, SHANK2, ANKRD11, HTR4, UBR5, OXT, CBS, FAM135B, OCA2, SETDB1, CA6, GAN, FABP7, SLC6A1, DUSP22, SYNE1, GABBR2, CPLX2, GABRQ, PLCB1, CSNK1D, GAD2, EGR2, TERB2, MAPK1, LRRN3, ALDOA, MC3R, OSBPL6, RARA, SLC6A2, SCP2, PCDHA9, UPB1, CYP3A4, CYP2D6, GSK3B, SHH, PHF8, GUCY1A2, NOS1, BCL11A, TFPI, WNT1, USP18, NLGN3, CACNA1D, DLG2, STS, BIN1, JARID2, MKRN3, PTPRC, NTNG1, RASD1, MCM7, DLX2, YWHAB, IL5, NCKAP1, AGMO, HTR3C, SHBG, MAPK3, DPYD, MEF2C, DOLK, GNB1L, CYP19A1, HOMER1, TEAD1, ZNF385B, ATXN1, SNTG2, CNTN6, MYT1L, SGSM3, ST7, NR4A2, TAOK2, PTPRT, GNA14, SETDB2, PCDH19, HCRTR2, ZNF407, FBXO40, HOXD12, IFI16, MCC, EPHA6, ADNP, KANK1, DPP6, YTHDC2, GHSR, LAMB4, DNM1, RARB, SLC24A2, SLC25A12, ASMT, DCX, PCDHA4, FYN, PXDN, EPHB6, PPP1R3F, NELL1, HDAC4, TBL1X, RS1, DMD, CASP3, UBA6, KCNQ3, HDAC6, EPS8, FGFBP3, EEF1A2, HOXA1, DRD5, RERE, DIAPH3, TSPAN7, POT1, GRIK2, RB1CC1, DIPK2A, CTCF, LAMC3, TRIO, IL1RN, FMNL2, GCH1, TCN2, SETD2, ADH1A, AADAT, CDH22, OMG, KCNJ2, NEUROG1, PTPN11, DPP10, PIK3CA, PLN, CASK, RORA, CHD2, ADH5, MFSD6, XIRP1, PLXNA4, NRP2, TYR, SLC6A14, ASTN2, MBD5, NSF, HTR1D, STX1A, PCDHA11, PSMD10, HTR5A, GABRG1, SLC25A14, AGRN, AVPR1A, GSTM1, CHRNA4, SLC12A6, CLOCK, INSIG1, APAF1, MED12, CPA2, BRD2, EP400, SCFD2, GMPR, ALDH3A1, OPRL1, SLC25A13, AUTS2, MCHR1, SEMA5A, KCND2, UBL7, GPHN, MOG, HCFC1, CAPRIN1, AGTR2, NLGN4Y, PAFAH1B1, DOCK4, ESRRB, AOC1, ADCY5, OR1C1, ARX, ERBB4, MET, HIRIP3, NRCAM, CEP290, TMEM231, KMT2E, OGT, FOXO1, ZSWIM5, AR, VEGFA, DNER, TSPAN12, MACROD2, CADPS2, KCNJ10, TOMM20, SLC38A10, PCDHA8, ADH1C, DDX11, IL4, TMEM100, CD99L2, UBR7, MAGEL2, RASGRP1, TNIP2, HLA-B, NKX2-5, VPS13B, BAIAP2, GABRG3, CAMK4, CNTN3, NPAS2, HR, PIK3R2, L1CAM, UBL5, SNX19, SLC30A5, CDKL5, PCDHAC1, SOD1, ADH4, XPC, POMGNT1, BCL2, PTPN5, ZBTB16, DRD3, CDH8, PAH, CSMD1, GRM5, NHLRC1, TSPO, SLC13A1, GRIK3, KRT8, PCDHA1, SOX5, COP1, FOSB, HTR3A, PANX1, NRXN2, RASSF5, PTGIR, TMEM185A, PDZK1, CDK14, CYP11B1, PRICKLE1, PDE1C, GRIN2B, CLSTN3, HS3ST5, ROBO4, SMO, ROBO1, CNTNAP4, VASH1, CEP41, GAP43, SLC9A9, ATXN7, ESR1, NCOA5, DAO, CSRNP3, ASIC2, RFC1, ADAMTS18, EXT1, DTNBP1, COL11A1, CAPRIN2, RGS7, SCG5, RAB11FIP5, MUC1, SDK1, PLAUR, MTF1, KCNJ3, SNRPN, NOSTRIN, NR2E1, FAT1, MYLIP, SLC1A3, MBD1, CYP21A2, VLDLR, RPP25, DOCK10, SLC19A1, INS, HES6, DRP2, GABRA1, ADSL, CXCR3, LMX1B, UBE3C, LEPR, NTF4, GPD2, ACY1, NGF, CD40LG, CDC42BPB, PTK2, KDM5C, CHST5, PCDHAC2, EFR3A, HSD17B4, AMT, TUB, RPS6KA2, HSD17B3, KHDRBS2, SLC9A6, ADA, CACNA2D3, SYT3, APOE, VIL1, NEFL, NTRK3, PPP1R1B, CSDE1, PYY, YWHAE, GTF2I, TBC1D5, GRM1, WDFY3, OTX1, PCDHGA11, FGD1, MYO16, KMO, PCDH8, STXBP1, SLC30A4, PEX7, PECR, EIF4EBP2, SLIT3, SLC6A3, PLCD1, SHANK3, AANAT, KATNAL2, PCDHA12, PRKD1, QDPR, NTRK2, FOXP1, POU6F2, DNAJC19, BICDL1, ETFB, NRG1, GLO1, FEZF2, CNR2, TBL1Y, CACNA1C, TAF1C, EPHB2, PTPRN2, ITGA4, CADM1, NDUFA5, PDE4B, PRL, DLG3, TCF7L2, CMIP, MAP2, SDC2, GRM4, RAPGEF4, SYAP1, AFF2, KIR2DS4, ANK2, GAS2, CDK5, FRMPD4, RIMS1, ICA1, CNTNAP5, CACNB2, HSD17B2, LAMB1, TOP3B, FOLR2, HEPACAM, FCER2, SH3KBP1, CTNNA3, EXOC6B, CYP1B1, NEXMIF, AGAP1, CRK, CRP

Column: pone.0157937.s006.xlsx-Supp_tableS7_csv-S4_Table_pN_value_pS_value_and_dN_dS_ratio_used_in_this_study
Caption: then aligned using the PRANK codon evolution model. All the ratios are provided in **S4 Table**  pN value, pS value, and dN/dS ratio used in this study.(XLSX)  Click here for additional data file
Genes (900): GRM8, KCNK9, STXBP5, OCA2, MTNR1B, SLC9A6, ADH4, SLC22A15, FRMPD4, GATA2, DLG3, EPHB6, EPHA6, ADH1B, NSD1, CDKL5, RGS7, LAMB1, PER1, ARID1B, ARHGAP15, PTPRZ1, TOP3B, PAFAH1B1, ABAT, GATM, SLC12A6, TUB, FEZF1, GAD2, RAF1, ING3, EGF, MT1A, F13A1, NFIA, CSNK1E, FSHB, MCC, RAB11FIP5, PLCD1, IL4, RFC1, POT1, GRM7, TERB2, POGZ, IMMP2L, CADM1, CALCRL, MECP2, SRD5A1, CHRM5, FAM43A, PCDHA12, DRD3, FOLR2, VIL1, MARK1, CTTNBP2, GRIK2, PITX1, HOXB1, PRICKLE1, UBL7, UPF2, ESRRB, USP18, RARB, HUWE1, DCUN1D1, HTR3B, ROBO1, CTNNA3, TPO, KIAA0319L, ZNF385B, CHST5, SDK1, CNTN5, DYDC1, DNAJC19, SATB2, AADAT, KPTN, NCKAP5L, FAT1, DUSP22, OTX1, PCDHA2, EP300, NEDD4, MEF2C, ZSWIM5, NELL1, DAGLA, CACNA1H, MED12, MAOA, UBE3C, PIK3CA, ZNF18, CDH9, SLC4A10, PCDHGA11, FEZF2, FMR1, HOXD12, MTNR1A, SPAST, GRM5, ROBO3, LASP1, KIT, PSMD10, GNB1L, XPC, MIB1, SLC7A5, FABP5, GLO1, JAKMIP1, NLGN4Y, PTPRT, MBD3, CELF6, ADSL, UBL5, ARHGAP24, NBEA, RIMS1, CDH22, SCP2, DPP10, SLC24A2, TAC1, SHH, SETDB1, PCDHA1, YWHAB, CACNA1G, KRT8, HIRIP3, GPR139, RBM8A, CTSG, ASS1, KMT2C, EHMT1, PIK3R1, MAP2K1, ADH5, CDH10, PPIG, TSC2, PINX1, NLGN1, INPP1, DAB1, MTR, DYRK1A, GRID2, NPY5R, AANAT, LAMB4, ALDH3A1, UBE2H, MFSD6, ASIC2, OXTR, NR4A2, MBD6, RASSF5, PCDHA5, DOCK10, PTPN5, WFS1, SLITRK5, ST8SIA2, PANX1, ABCA7, INSIG1, TET1, TRAPPC9, FBXO15, ALDOA, SYN3, OPRK1, TPH2, AHI1, CHRNA7, AVPR1A, NRCAM, PCDH10, PLAUR, PIK3R2, OPRM1, CARTPT, HTR3C, SETBP1, PPP1R1B, SULT2A1, DISC1, APAF1, AOC1, GFAP, NGFR, LEP, NRXN2, FMNL2, TBL1X, DEAF1, TRIM32, PRKCB, ZNF827, CACNA1F, CNTNAP2, TOP1, TGFB1, PHF8, MDGA2, FBXO33, HNRNPH2, CYP7A1, SLC6A3, LSG1, DLX6, AMT, ASXL3, NCOA5, SERPINE1, BHMT, MSR1, EXOC6B, FGA, UBE2A, TH, ADK, MTX2, MCPH1, CSDE1, DSCAM, OPRL1, ESR2, NRXN3, CMIP, EML1, GRM1, SETD2, CUX2, RB1CC1, NCKAP5, TRPC6, SLC9A9, USP9X, KHDRBS2, ZBTB16, CYP11A1, RERE, GABRG3, FOLH1, FCER2, NR2E1, DNAAF4, SLC16A3, PRKD1, PCDHA7, RBMS3, ANK3, TCF7L2, BCL11A, SYAP1, PPP1R3F, HRAS, DPP6, NDEL1, JMJD1C, SLC1A3, IL1RAPL2, RAPGEF4, AGBL4, NDUFB6, IL1RAPL1, TSPAN7, ARHGEF7, SETD5, SORCS3, CADPS2, NIPA1, DMD, NFIL3, DLG2, CSNK1D, GSN, SLC6A1, TSPOAP1, JARID2, ZBTB20, RBFOX1, ATP10A, TFPI, CAMSAP2, KCNMA1, ADA, CXCL8, GCH1, TBR1, PCDHA9, HES1, STS, SLC25A14, MBD1, TMEM231, SLIT3, C12orf57, DLX1, EIF4E, CELF4, DDC, TMEM100, ROBO4, GPD2, TCF4, MBD5, PCDH8, WNK3, CPLX2, CACNA1C, ALDH5A1, KANK1, PYY, DRG1, MAPK1, HTR2B, ETFB, SLC25A12, SGSH, HTR1A, KDM6B, PRUNE2, LRRN1, PDZD4, TTI2, BIN1, CHMP2B, LAMC3, CD44, CYP2D6, COMT, CHRNA4, CHD2, GNA14, KCNN3, KCNQ3, LRRN3, DCLK2, PTS, FOXO1, TNF, HDAC6, NRXN1, ROBO2, PITX3, PECR, ZNF713, ERG, SLC19A1, EXT1, SLC1A1, SLC30A4, YWHAZ, GIGYF1, CX3CR1, PER2, CCDC148, COQ5, RAB39B, THRA, UBA6, MAOB, BRAF, NPTX2, NSF, CD40LG, FOXG1, FAM135B, NCKAP1, FER, ASH1L, YWHAE, WDFY3, GOLM2, ST7, SYNGAP1, SHANK2, UBE3B, VIPR1, OPRD1, FABP3, KCNJ10, CCL2, CACNB2, VLDLR, CDC42BPB, SRC, VPS13B, HOXA1, PCDH15, PAX5, NLRP3, LMX1B, MAPK3, SETDB2, DRP2, SPR, CYP17A1, SCFD2, ADCY1, FAN1, NLGN4X, RIMS3, NRP2, ZNF517, ERBB4, PSD3, GPHN, TPH1, PRLR, MYT1L, CASP9, EGR2, OR1C1, FRK, PTGIR, LRP2, TNRC6B, PCDHA11, NTF4, CPA2, PCBD1, PCDHA3, FASTK, GMPR, GALNT13, TAOK2, CDK14, ALOX5AP, SNRPN, CTNNB1, KCTD13, HR, MYH4, ARC, CNTNAP4, ANK2, SBF1, ADH1A, PRICKLE2, MACROH2A1, MRTFB, DMPK, DHCR7, CNR1, IGF1, ATRX, SCN8A, ATP2B2, EN2, GAS2, BTAF1, KMT2E, DYDC2, HTR2C, DIAPH3, MBP, GLRX3, PTGS2, UPB1, AP1S2, CHRNB3, DRD1, AFF4, CNTN4, LEPR, CA6, NDUFA5, TRIO, IL2, RELN, SDC2, PAX6, ASTN1, PCDH9, HTR1D, PTPRB, NR3C2, RYR3, HMGN1, DDX53, ARNT2, ITPR1, NPY, HGF, VASH1, SUCLG2, MYLIP, CGA, BCL2, POU6F2, ADRB2, SHBG, AGAP1, SHMT1, TNIP2, CRK, APC, CDKN1B, ASPA, LRPPRC, HSD17B2, RARG, SYT17, YEATS2, ATXN1, CNTNAP3, HSD17B3, FYN, ADRA2A, CAPRIN2, GCNT2, MAP2K2, DAPP1, CLTCL1, FMN1, IL1RN, DAPK1, PXDN, VGF, HCRTR2, COBL, DAO, CRP, PRKN, IL10, HFE, CACNA1B, YTHDC2, NRAS, ADAMTS18, PTGER3, CREBBP, MET, HOXD13, LHCGR, TSN, GSK3B, TSC1, RPS6KA3, MKRN3, SUMO1, NAA15, ESR1, SLC30A5, DNM1, DRD5, VIP, OPHN1, CIB2, GABRB3, SAE1, NIPA2, GPR37, CAMTA1, CYP21A2, CUL3, HCRTR1, CD38, DPYD, PPP4C, NPAS2, NTRK2, QDPR, PEX7, PDE1C, MSN, HTR6, GABRA6, TSPO, GPX1, PRODH, KCNQ2, GLRA2, HTR2A, AGRP, PSMB5, TRIP12, RASD1, HEPACAM, ANKRD11, TSPAN12, GHRL, GUCY1A2, MAGEL2, KDM5B, GABRA5, MUC1, EMD, THBS1, UBR5, ASTN2, FIGNL1, RAI1, SLC35A3, DOLK, POMGNT1, OXT, CDH8, CALM1, CAPRIN1, CYP19A1, KCNJ2, RAC1, CYP1B1, SLC16A7, SCN7A, GABBR2, PTPN11, SLC6A2, DIPK2A, CNTN3, PTK2, PCDHAC2, UBE3A, HOMER1, CIMAP1D, GABRA3, ICA1, DIP2A, FOXP2, RPS6KA2, EPS8, NEXMIF, NPY2R, DDX11, RARA, TM4SF20, LZTS2, ABCA13, SYN1, BICDL1, EPHB2, SLC6A4, NXPH1, CNR2, ITGB3, IQSEC2, NPY1R, NLGN3, CHD7, PHF2, GPC6, NTF3, CC2D1A, PDE4A, FAM120C, POMC, LIN7B, RXRG, AGMO, FABP7, HTR4, KCNJ3, ATP6V0C, CNTN6, CEP290, HS3ST5, SORCS1, RS1, LHFPL3, DGCR2, HCFC1, AMPD1, SMO, VWA8, IFI16, MAGED1, TAF1L, STK39, ATRNL1, SLC25A27, EP400, BDNF, MTHFR, EPC2, HCN1, DEPDC5, GRID1, TAF1C, MYO1A, DNER, MTRR, NHLRC1, CACNA1I, CD99L2, CDH11, ADNP, TBL1XR1, MC4R, ITGA4, PCDHA13, CACNA1D, SNAP25, CSMD1, PLCB1, HTR7, AUTS2, PIK3CG, PON1, NTRK1, MBD4, MYO16, PRSS38, SLC25A24, BAIAP2, SFT2D1, TBC1D5, REEP3, RXRA, FGD1, RAB19, ATG7, LRFN5, ALDH1A3, ABCB1, ACY1, HTR3A, ADRA1B, ATXN7, BCKDK, LRRC1, SGSM3, CLOCK, GHSR, TAS2R1, PRL, IPO8, CTCF, SLC25A13, LRP8, RPL10, CYP1A1, PCDHA6, WNT1, GABRD, GSTM1, SND1, BRCA2, DRD2, APOE, STK38, MCM7, KMT5B, DBH, PLD5, GRIK3, PAH, WNT2, PDE4B, SYT3, TRPM1, PCDHA4, MYO1D, EFR3A, FBXO40, TLK2, KMO, GABRB1, PCDHA10, GABRG1, GRIP1, KCNT1, TRIM33, KCND2, HDAC4, PTPRC, WAC, PANX2, OSBPL6, HSD11B1, GALNT14, PLN, GAP43, CASP3, COL11A1, CNTNAP5, RPP25, TBX1, NTNG1, NIPBL, ZBBX, DCTN5, ADARB1, ADH7, PARD3B, SLC13A1, NOS1, PTEN, ANXA1, NOS2, NTRK3, PLXNA4, NKX2-5, SH3KBP1, KCNQ5, NDN, INS, PTCHD1, DOC2A, ADCY5, SMG6, ADORA2A, APBA2, SEZ6L2, AGRN, MYO9B, GRIA3, ITGB7, GRPR, RORA, DTNBP1, UPF3B, TMIGD3, XPO1, IL5, STXBP1, KATNAL2, CSRNP3, RETN, SOD1, DLX2, SCN1A, MED13L, GNAS, IL1R2, UBR7, LRRC7, CAMK4, CACNA2D3, CRKL, NGF, HCRT, SLC38A10, MTF1, RASGRP1, ADH6, P2RX4, TBXT, XIRP2, GAD1, BBS4, ZNF407, CDK5, TOMM20, CASK, CHRM3, UPP2, CLSTN3, DLGAP3, SEMA5A, GABRA4, HSD17B4, HTR1B, NEUROG1, SHANK1, SNTG2, PATJ, DCX, GABRA1, PPFIA1, SLC39A11, GABRA2, SNX19, ZNF804A, TCN2, DNM1L, FOXP1, COP1, HTR5A, CHD8, MC3R, NLGN2, NOS1AP, AFF2, GRIN1, HSD17B10, FLT1, MAPK8IP2, EIF4EBP2, GSTP1, PCDH19

Column: pone.0157937.s006.xlsx-Supp_tableS7_csv-Unnamed_1
Caption: then aligned using the PRANK codon evolution model. All the ratios are provided in **S4 Table**  pN value, pS value, and dN/dS ratio used in this study.(XLSX)  Click here for additional data file
Genes (901): TSN, RARB, TBL1XR1, HTR4, ITGB3, HOXD12, IL2, CEP290, GRM1, NLGN2, ALDOA, ALDH3A1, PCDHA7, DDX11, GABRA5, CYP7A1, IQSEC2, NFIL3, GRM7, EIF4E, CARTPT, CCL2, CTNNB1, MSR1, FBXO15, CELF4, SHBG, RAF1, MAGEL2, ZNF713, TGFB1, ASXL3, TH, STS, GAS2, CYP11A1, SLC9A6, HSD17B4, FMN1, FAT1, UPF3B, KCNQ3, ANK3, UBE2H, TNIP2, FCER2, JMJD1C, ADH1A, MBD5, NRXN1, ATXN7, ZNF827, ASS1, IFI16, DCLK2, DPP10, CHRM3, TET1, ALDH1A3, SCP2, DOC2A, FRK, EN2, CLSTN3, EML1, TERB2, NRXN3, PCDHA6, FGA, NLRP3, MED13L, PRLR, KDM5B, HOMER1, SHH, DOLK, TRIM32, AHI1, SLC6A3, KCNJ2, MBP, SLITRK5, SAE1, GATM, GFAP, RIMS3, LMX1B, STK38, GAD1, GSK3B, PCDH8, MCC, ADORA3, PIK3CA, KMT5B, PCDH9, NPY1R, LAMC3, GPD2, AGRP, CADM1, AADAT, SLC4A10, CHRNA7, SLC7A5, KCND2, GPX1, PINX1, ITGA4, PPP4C, OPRM1, MTNR1A, VLDLR, HFE, THRA, CPLX2, CIMAP1D, THBS1, CYP1B1, ROBO2, ADCY1, DGCR2, SLC39A11, SYT17, RAB39B, TBXT, TOP1, WFS1, KHDRBS2, NSF, RBFOX1, CD44, PRSS38, ERBB4, CASP3, DRD2, PRKD1, DNER, MDGA2, RAB19, AGMO, DIP2A, HSD11B1, ASTN2, UPP2, FOLH1, KDM6B, ATG7, NGF, CNTN6, CHD7, PRUNE2, SUMO1, NPY, BBS4, SLC25A24, PRKN, QDPR, DDX53, CACNA1D, SNX19, IL10, LRPPRC, HTR2C, HOXA1, KCNQ5, EMD, HTR1B, EXT1, FSHB, HTR3C, RASGRP1, SLC13A1, CTSG, ALDH5A1, ADA, MAPK3, DTNBP1, UPB1, PECR, PER2, NIPA1, CTCF, GIGYF1, CADPS2, CCDC148, DAGLA, DUSP22, SATB2, EGF, PARD3B, DLX1, TOP3B, MYO16, PCDHA2, SETDB2, CNTNAP5, ABCB1, NPAS2, RORA, GRIA3, CACNA2D3, MRTFB, GMPR, NEUROG1, EP400, PLCB1, COBL, AGAP1, FAN1, GSN, LRFN5, PHF2, HTR1A, CX3CR1, NDEL1, HTR3A, KCNQ2, TAF1C, LSG1, ADNP, PCDHA4, CNTN3, AMPD1, NTRK3, ST7, CYP19A1, GNB1L, ANK2, CYP21A2, CXCL8, UBA6, EPHA6, NCKAP5, RERE, MTNR1B, MET, CYP17A1, PXDN, HSD17B10, GRID2, CAMK4, RAC1, GLRX3, UBL7, ZNF804A, ROBO3, PTGIR, OPRK1, OCA2, SETBP1, CHRM5, NDN, MYO1A, OPHN1, PIK3R2, CYP2D6, ATRNL1, VWA8, TFPI, RXRG, GCNT2, INPP1, SLC16A3, WNK3, TCF4, NCKAP1, DNAJC19, FIGNL1, TSPAN7, TRIM33, PYY, DBH, MCM7, ADORA2A, DHCR7, OPRL1, ARHGEF7, PTCHD1, DRP2, RFC1, CGA, PCBD1, NRXN2, MBD6, CTTNBP2, RAI1, EXOC6B, SLC30A4, CNTN4, ADH7, ING3, GATA2, SLC6A2, HSD17B3, NELL1, HS3ST5, PRICKLE2, TPO, TBR1, CACNB2, NPY5R, NTF4, RARG, SERPINE1, TPH2, PANX1, IL4, SYT3, KCNN3, RAB11FIP5, ADH6, MC4R, CRP, SCN8A, CDKN1B, ZNF407, MTF1, LZTS2, BCL2, FBXO33, KCNJ3, CSRNP3, LRRC7, NPTX2, RELN, NOS2, UBR7, ROBO1, SRC, VASH1, NXPH1, TSPAN12, NRAS, CELF6, CUL3, ADK, CAMSAP2, DAB1, TRIP12, CSNK1E, CDH9, DMD, CREBBP, ATP10A, TSC2, NR4A2, BTAF1, HCFC1, GRIK2, GABRA3, INSIG1, PLAUR, BAIAP2, EFR3A, PCDHA13, MAOA, NHLRC1, AVPR1A, SCN1A, CHD8, NOS1, KCNK9, NR3C2, CNTN5, FAM43A, FOXO1, GCH1, ICA1, TLK2, RGS7, GPR37, NCOA5, SGSH, CUX2, NCKAP5L, SLC25A14, SNAP25, CAPRIN2, MACROH2A1, ANXA1, PCDH19, GPC6, APC, CHD2, IMMP2L, YWHAE, DLX2, SHANK1, CD40LG, RB1CC1, SLC30A5, IL5, ADSL, RBMS3, CAPRIN1, SULT2A1, IPO8, CA6, SBF1, RBM8A, DSCAM, PAFAH1B1, CYP1A1, ESRRB, FER, REEP3, PLD5, COP1, ARHGAP24, NTRK2, SRD5A1, DYRK1A, GABRB3, KCNT1, KMT2E, ARHGAP15, UPF2, PTPRB, WDFY3, NSD1, WNT2, PIK3R1, OR1C1, TRIO, GAP43, FOXG1, EHMT1, RPL10, DLX6, GRPR, NTF3, ROBO4, FABP7, NTRK1, HCRTR1, SLC22A15, IL1RAPL1, SHANK2, CNTNAP2, POT1, SND1, XPC, KMO, UBR5, IL1RN, DEAF1, SORCS1, LHFPL3, SLC19A1, ASIC2, GUCY1A2, VIPR1, SLC25A12, KCTD13, VGF, PER1, HES1, NTNG1, SH3KBP1, DLGAP3, DEPDC5, GABRA4, ADH5, GABBR2, TUB, SDC2, RYR3, BRCA2, SLC35A3, BCL11A, CHRNB3, CDK5, GPR139, GLO1, AFF2, GALNT14, ZSWIM5, CLOCK, HUWE1, GABRA1, FRMPD4, AUTS2, CNR2, EGR2, CLTCL1, CSNK1D, GABRA6, ABCA13, CIB2, KRT8, SETDB1, SLC24A2, PAX5, COQ5, SLC1A1, IL1R2, FMR1, ADH4, BICDL1, PCDHA12, XPO1, UBE3B, NIPA2, MKRN3, GALNT13, APOE, RPS6KA3, ZBTB16, HTR5A, GABRD, TNF, CHMP2B, SLC1A3, PITX1, GRIK3, MAOB, PPFIA1, HDAC6, SORCS3, FLT1, SLC6A4, OXTR, POGZ, YWHAZ, MAP2K1, ATP2B2, MYT1L, PCDHA10, KCNJ10, TSPO, PITX3, F13A1, CAMTA1, MSN, SMO, DAPP1, GABRG1, MEF2C, DCTN5, OTX1, MIB1, GABRB1, MBD1, HCN1, PTGS2, ZBBX, CPA2, GABRA2, PATJ, DOCK10, SLC9A9, SPR, CHRNA4, RETN, OPRD1, MYLIP, ARNT2, KMT2C, DRD5, PAH, GHRL, VIP, HGF, HCRTR2, MFSD6, CNR1, ADH1B, KIT, MT1A, SLC16A7, OXT, CDC42BPB, SYN3, TAC1, TBL1X, PTGER3, LRP2, TNRC6B, GABRG3, ADRA2A, KANK1, BRAF, TPH1, CD38, PAX6, SEZ6L2, KPTN, MYH4, FMNL2, PPIG, ETFB, MAP2K2, ESR2, ASH1L, PCDHA9, CACNA1I, TOMM20, CNTNAP3, TCF7L2, PSMD10, FYN, STXBP5, NAA15, PCDH15, CSMD1, CACNA1C, RASSF5, BIN1, SYN1, HOXB1, TRPC6, PTK2, ZBTB20, SHMT1, UBE3C, ARC, AFF4, HCRT, DYDC1, RS1, HSD17B2, HTR2B, MECP2, SFT2D1, CHST5, SLIT3, MAPK8IP2, ADRA1B, KIAA0319L, C12orf57, SETD5, ACY1, TRAPPC9, LRP8, AANAT, MARK1, ITGB7, SETD2, ATP6V0C, LAMB1, ASTN1, PRICKLE1, MC3R, HMGN1, ABAT, SCFD2, SDK1, CDKL5, HDAC4, AMT, PCDHAC2, ASPA, ADARB1, GRID1, CACNA1B, WAC, RIMS1, AP1S2, NBEA, YEATS2, PSD3, EP300, TRPM1, PLCD1, CDH8, APBA2, CDH22, PCDHA11, DNAAF4, ADRB2, NLGN4X, GRM5, GAD2, MYO9B, GPHN, SYAP1, NKX2-5, GNAS, DRG1, FOXP2, FEZF1, CMIP, PTPRT, CDK14, CACNA1G, PPP1R1B, FOLR2, GRM8, NEDD4, MYO1D, ERG, ZNF517, PDZD4, CASP9, SLC6A1, LASP1, CACNA1H, ATRX, NIPBL, SUCLG2, USP9X, SMG6, LRRN1, USP18, UBE2A, GRIP1, VPS13B, CALM1, GLRA2, MAPK1, MTX2, MTR, EPC2, POMGNT1, YWHAB, SNTG2, DISC1, LIN7B, CACNA1F, PEX7, ADAMTS18, DRD3, KCNMA1, MED12, POU6F2, BHMT, FAM120C, NEXMIF, DLG2, MCPH1, NOS1AP, IGF1, FEZF2, ITPR1, CD99L2, JAKMIP1, TSPOAP1, TBC1D7, HTR7, TSC1, TAS2R1, HEPACAM, COL11A1, DIAPH3, DDC, COMT, TBC1D5, PIK3CG, PTPN5, DCX, ATXN1, MUC1, PRKCB, BDNF, FBXO40, CC2D1A, CTNNA3, NDUFA5, NGFR, HIRIP3, FAM135B, GSTM1, ALOX5AP, HR, PTS, RAPGEF4, TAF1L, PHF8, HRAS, ADCY5, ZNF18, LEP, CSDE1, TMEM100, SLC38A10, PANX2, ZNF385B, MTRR, PCDHA3, ESR1, MBD3, PON1, PTPRC, EIF4EBP2, DAO, OSBPL6, SNRPN, SYNGAP1, RPS6KA2, LAMB4, SPAST, CNTNAP4, PTPRZ1, CDH11, NFIA, BCKDK, RARA, DMPK, NLGN3, DRD1, NLGN4Y, ST8SIA2, PLXNA4, IL1RAPL2, CRK, LHCGR, PLN, SEMA5A, ANKRD11, AGRN, PDE4A, PSMB5, LRRN3, TBX1, AGBL4, FGD1, PDE1C, FABP5, VIL1, WNT1, SGSM3, SOD1, RXRA, PTEN, FOXP1, TAOK2, TM4SF20, GRIN1, CDH10, JARID2, EPS8, GSTP1, AOC1, NRP2, KATNAL2, HTR3B, SCN7A, DPP6, INS, PCDHA5, ABCA7, DNM1L, EPHB6, P2RX4, ARID1B, GNA14, NPY2R, STK39, NR2E1, PCDHGA11, PRODH, SLC25A27, DAPK1, CALCRL, RASD1, XIRP2, NLGN1, LRRC1, PDE4B, SLC12A6, HTR1D, CRKL, HOXD13, FASTK, TMEM231, DPYD, DYDC2, UBL5, TTI2, DCUN1D1, SLC25A13, TCN2, EPHB2, UBE3A, STXBP1, NDUFB6, HTR6, MTHFR, DIPK2A, CASK, RPP25, MBD4, DNM1, YTHDC2, PCDHA1, POMC, LEPR, MAGED1, DLG3, PPP1R3F, FABP3, APAF1, PRL, HTR2A, PTPN11, PCDH10, GHSR, GOLM2, NRCAM, HNRNPH2
